Gene lists read by software from the paper's tables and supplementary files (Rummagene). Names were converted to human gene symbols, whatever the organism studied; row order is not kept.

Genes (8): CAT, GAPDH, GPX1, GPX2, HMOX1, NQO1, SOD1, SOD2
Column: toxins-13-00557.nxml--Genes
Caption: the samples were conducted as described by Zhao et al. [33]. As shown in **Table 1**  List of primer sequences for qPCRGAPDHNrf2Keap1CATHO-1NQO1TrxR1SOD1SOD2GPX1GPX2GSTGSH-Px

Paper: PMC8402336
